Gene lists read by software from the paper's tables and supplementary files (Rummagene). Names were converted to human gene symbols, whatever the organism studied; row order is not kept.

Genes (7): FGFR2 LSP1 MAP3K1 MRPL23 NXPH2 PTHLH TOX3
Column: v2.xml-Table_2-Gene_Region

Paper: PMC2685754
